Source: Rummagene, which extracts columns of genes from supplementary tables. Genes are given as human symbols even where the study used another organism, and not in the table's order.

Genes (11): MYLK4, SIRT5, MYL3, MYL1, E2F3, MYOZ2, SDHB, TNNC1, CKMT2, TNNI1, PDLIM1
Column: jci-133-162479-s177.pdf-13-Cpt1a
Caption: Supplemental data

Genes (8): PGM2, SLC25A3, MYBPC2, MYH1, MYH4, ATP5F1D, KCNC4, PVALB
Column: jci-133-162479-s177.pdf-14-NDUFS8
Caption: Supplemental data

Paper: PMC10313363
